Paper: PMC2762993
Source: Rummagene, which extracts columns of genes from supplementary tables. Genes are given as human symbols even where the study used another organism, and not in the table's order.

Column: 1745-6150-4-37.nxml--Gene
Caption: genes and their location {as derived from Genatlas [5] } are given in Table **1**  Characteristics of the genes and their location (as derived from Genatlas [5])PSMA1PSMA2PSMA3PSMA4PSMA5PSMA6PSMA7PSMB1PSMB2PSMB3PSMB4PSMB5PSMB6PSMB7PSMC1PSMC2PSMC3PSMC4PSMC5PSMC6PSMD1PSMD2PSMD3PSMD4PSMD5PSMD6PSMD7PSMD8PSMD9PSMD10PSMD11PSMD12PSMD13PSMD14
Genes (34): PSMB3 PSMC4 PSMC2 PSMD11 PSMD7 PSMD9 PSMB1 PSMD6 PSMC3 PSMD13 PSMD8 PSMB2 PSMC1 PSMA1 PSMA3 PSMA2 PSMD10 PSMD3 PSMB5 PSMD4 PSMC6 PSMA7 PSMA6 PSMB6 PSMA4 PSMD12 PSMD5 PSMA5 PSMB7 PSMB4 PSMD14 PSMC5 PSMD2 PSMD1
